Paper: PMC5985961
Gene lists read by software from the paper's tables and supplementary files (Rummagene). Names were converted to human gene symbols, whatever the organism studied; row order is not kept.

Column: NIHMS918089-supplement-ST1.xlsx-Table_S1_HUGO-Supplementary_Table_1_Genes_in_the_Tiers_1-5_used_for_benchmarking_HUGO_identifiers; NIHMS918089-supplement-ST1.xlsx-Table_S1_ENSG-Supplementary_Table_1_Genes_in_the_Tiers_1-5_used_for_benchmarking_HUGO_identifiers
Caption: (http://cancer.sanger.ac.uk/cosmic) and a set of ‘recently emerging cancer genes’ from recent sequencing studies (Methods, **Supplementary Table 1**)
Genes (38): BRCA1, FGFR3, CTNNB1, CREBBP, EP300, PTEN, ERBB2, HRAS, CDK4, MSH6, NOTCH1, STK11, WT1, BRAF, CDH1, VHL, WAS, FGFR2, APC, MAP2K4, FLT3, TP53, NRAS, ALK, ERCC2, TSC1, PTPN11, NPM1, NF1, CEBPA, EGFR, ATM, KRAS, SMARCB1, KIT, RB1, MET, CDKN2A

Column: NIHMS918089-supplement-ST1.xlsx-Table_S1_HUGO-Unnamed_1
Caption: (http://cancer.sanger.ac.uk/cosmic) and a set of ‘recently emerging cancer genes’ from recent sequencing studies (Methods, **Supplementary Table 1**)
Genes (37): CARD11, PHF6, NFE2L2, SF3B1, TNFRSF14, CDK12, BAP1, TENT5C, IDH2, AKT1, KDM5C, FBXW7, PPP2R1A, PIK3R1, DNMT3A, IL7R, CD79B, ARID1A, KMT2C, XPO1, GATA3, PIK3CA, BCOR, ASXL1, U2AF1, MYD88, SMARCA4, EZH2, SETD2, KDM6A, MED12, IDH1, GATA2, PBRM1, PRDM1, ARID2, TET2

Column: NIHMS918089-supplement-ST1.xlsx-Table_S1_HUGO-Unnamed_2
Caption: (http://cancer.sanger.ac.uk/cosmic) and a set of ‘recently emerging cancer genes’ from recent sequencing studies (Methods, **Supplementary Table 1**)
Genes (60): STAG2, SMAD2, GNA13, FOXQ1, TBL1XR1, ARHGAP35, RIT1, MAP2K1, GPS2, FOXA1, ERBB3, RAC1, MTOR, RBM10, CD70, SOX17, CBFB, NCOR1, POU2F2, PIK3R3, TRAF3, FAT1, KMT2A, ACVR1B, KEAP1, H3C2, CHD2, DIS3, CTCF, HLA-A, CUX1, CASP8, POLE, EPHA2, TGFBR2, SPOP, CDKN1A, B2M, PPP6C, NSD1, ING1, ARID5B, MXRA5, SMAD4, RASA1, RUNX1, CCND1, CHD4, WHR1, H1-4, MYB, MAP3K1, DDX3X, SMC1A, LCP1, MYCN, CDKN1B, NFKBIA, ERBB4, TCF7L2

Column: NIHMS918089-supplement-ST1.xlsx-Table_S1_HUGO-Unnamed_3
Caption: (http://cancer.sanger.ac.uk/cosmic) and a set of ‘recently emerging cancer genes’ from recent sequencing studies (Methods, **Supplementary Table 1**)
Genes (101): C3orf70, GNPTAB, HSPA5, DIAPH1, SLC10A6, KCNK2, DNAJC12, CUL4B, UBLCP1, PLCE1, TESPA1, EIF2S2, CFI, COL5A1, RPS15, SOS1, CNBD1, CDC27, FRMD7, SLC1A3, PGLYRP3, BCAS3, GABRB2, TBC1D12, FLG, INTS12, GDF15, DNER, SPATA31E1, IPO7, ZNF180, LDB1, MUC17, RHEB, SERPINB13, TCP11L2, MYOCD, ZFP36L1, RAD21, PCBP1, ZNF620, AZGP1, GUSB, RPS2, IRF6, CD300E, ELOC, TBX3, ACP3, CD1D, SUSD1, MPO, PLA2G2D, TTLL9, CHD8, CAP2, OMA1, RXRA, CHD3, OTUD7A, RPL5, FBXO16, LCTL, PCGF1, SLC44A3, BCLAF1, SPEN, PSG11, ACTL7B, TIMM17A, ITPKB, KEL, LRRC17, NBPF1, SLC4A5, ZNF471, SLC26A3, RHOA, ELF3, KLK6, ZNF750, STX2, ANO10, IFNL2, TENT4B, SLC2A3, TAP1, CD58, TNF, BAZ2A, PRKD2, ZNF454, GSTO2, SMC3, TRIM23, MED23, SPINK2, GABRA2, H3C8, KMT2E, TFF2

Column: NIHMS918089-supplement-ST1.xlsx-Table_S1_HUGO-Unnamed_4
Caption: (http://cancer.sanger.ac.uk/cosmic) and a set of ‘recently emerging cancer genes’ from recent sequencing studies (Methods, **Supplementary Table 1**)
Genes (85): C2, TTI2, WASHC4, DNAAF11, GCSAML, NUP133, DCTN5, WDR33, SYPL1, VIPAS39, ATXN7, PACRG, PABPC1, OR11H4, TBCE, ACOX2, KLK7, NABP1, MAP7D1, BRPF3, MTR, RPA1, UBE2I, INTS5, RNFT2, RELA, CIAO2A, MRPS11, IL21R, THAP9, NR1H3, CHCHD2, FCGRT, LNX2, TENM1, RWDD4, SYNDIG1, RIGI, DDX10, BBS2, TMEM45A, FIBCD1, PPARA, SASH1, DMRT2, SLC18B1, MAP3K15, SELPLG, FASLG, ENTREP3, USP5, MRPS7, GNPNAT1, SMUG1, TPCN2, LEPROT, CYP3A7, FOXD4L3, ZBED8L, BMP10, DBP, PPP6R3, MCM8, AIDA, CAPZA2, GAGE1, PADI2, CCL3, KRT6C, AP3D1, KRTAP5-2, MED14, DMRTC1, GET3, MSGN1, TMEM115, NUDT17, SLC5A6, TRPC1, DIAPH3, ATXN1, FCN2, GET1, ANKRD20A1, OGN

Column: NIHMS918089-supplement-ST1.xlsx-Table_S1_ENSG-Unnamed_1
Caption: (http://cancer.sanger.ac.uk/cosmic) and a set of ‘recently emerging cancer genes’ from recent sequencing studies (Methods, **Supplementary Table 1**)
Genes (38): PIK3R1, EZH2, KDM5C, AKT1, MED12, KMT2C, PPP2R1A, BAP1, PBRM1, CDK12, GATA3, BCOR, IDH1, ARID1A, U2AF1, ARID2, KMT2D, SMARCA4, PIK3CA, PRDM1, ASXL1, MYD88, TET2, GATA2, IDH2, NFE2L2, SF3B1, FBXW7, TENT5C, PHF6, SETD2, IL7R, DNMT3A, XPO1, TNFRSF14, KDM6A, CD79B, CARD11

Column: NIHMS918089-supplement-ST1.xlsx-Table_S1_ENSG-Unnamed_2
Caption: (http://cancer.sanger.ac.uk/cosmic) and a set of ‘recently emerging cancer genes’ from recent sequencing studies (Methods, **Supplementary Table 1**)
Genes (58): PIK3R3, CHD4, SMAD2, CUX1, PPP6C, MYCN, NSD1, RUNX1, RAC1, CTCF, EPHA2, MAP2K1, FOXA1, RASA1, SMAD4, FAT1, ERBB3, CCND1, RBM10, CBFB, DDX3X, CDKN1A, TGFBR2, CDKN1B, ARHGAP35, DIS3, MXRA5, B2M, ING1, KMT2A, NCOR1, SMC1A, POU2F2, TRAF3, GNA13, STAG2, SOX17, MYB, CHD2, CD70, TBL1XR1, ERBB4, FOXQ1, H1-4, HLA-A, CASP8, TCF7L2, GPS2, ACVR1B, LCP1, KEAP1, NFKBIA, MAP3K1, SPOP, RIT1, ARID5B, MTOR, POLE

Column: NIHMS918089-supplement-ST1.xlsx-Table_S1_ENSG-Unnamed_3
Caption: (http://cancer.sanger.ac.uk/cosmic) and a set of ‘recently emerging cancer genes’ from recent sequencing studies (Methods, **Supplementary Table 1**)
Genes (100): PLA2G2D, CUL4B, PSG11, TTLL9, SLC1A3, C3orf70, PCBP1, SPINK2, GABRB2, KCNK2, CNBD1, CHD8, ACP3, HSPA5, KMT2E, ITPKB, RXRA, GABRA2, FBXO16, ANO10, SLC26A3, INTS12, CTAGE9, SLC44A3, ACTL7B, COL5A1, MYOCD, TCP11L2, TENT4B, CD300E, NBPF1, PCGF1, ZNF471, FLG, RHOA, CFI, ELF3, PLCE1, CD1D, DNER, SOS1, TESPA1, PRKD2, ELOC, CAP2, HLA-B, IFNL2, TIMM17A, KLK6, LCTL, BAZ2A, NIM1K, RPS15, BCAS3, MED23, GNPTAB, RHEB, BCLAF1, SUSD1, ZNF454, CHD3, DNAJC12, IRF6, SPATA31E1, GDF15, SPEN, OMA1, GSTO2, TBC1D12, SLC10A6, SLC2A3, SLC4A5, CD58, STX2, TRIM23, RPL5, ZNF180, FRMD7, EIF2S2, MUC17, RAD21, UBLCP1, SMC3, TFF2, PGLYRP3, LDB1, MPO, IPO7, GUSB, ZFP36L1, OTUD7A, ZNF750, RPS2, SERPINB13, DIAPH1, TBX3, AZGP1, CDC27, LRRC17, ZNF620

Column: NIHMS918089-supplement-ST1.xlsx-Table_S1_ENSG-Unnamed_4
Caption: (http://cancer.sanger.ac.uk/cosmic) and a set of ‘recently emerging cancer genes’ from recent sequencing studies (Methods, **Supplementary Table 1**)
Genes (81): BBS2, TENM1, FASLG, RNFT2, DBP, PPP6R3, NR1H3, SMUG1, TMEM115, CYP3A7, GET1, FCN2, WASHC4, MAP3K15, LEPROT, VIPAS39, PPARA, INTS5, PADI2, CAPZA2, SELPLG, MTR, USP5, PABPC1, ENTREP3, TTI2, MAP7D1, ATXN1, PLPPR3, OGN, GNPNAT1, SLC18B1, OR11H4, AIDA, KLK7, WDR33, MCM8, UBE2I, CLUH, CHCHD2, GCSAML, RELA, GET3, MRPS7, ATXN7, LNX2, ACOX2, RWDD4, DIAPH3, ZBED8L, RPA1, DNAAF11, FIBCD1, BMP10, TPCN2, KRTAP5-2, KRT6C, DDX10, SYPL1, SASH1, TMEM45A, PACRG, BRPF3, MSGN1, DCTN5, IL21R, AP3D1, MRPS11, SLC5A6, GAGE1, MED14, NABP1, RIGI, DMRT2, FCGRT, NUP133, SYNDIG1, TRPC1, THAP9, CIAO2A, DMRTC1B

Column: NIHMS918089-supplement-ST5.xlsx-Table_S5-Supplementary_Table_5_80_barcoded_cDNA_constructs_corresponding_to_79_activating_alleles_of_25_known_oncogenes
Caption: genes see Methods, 79 different patient-derived mutations of 25 known driver genes (positive control, **Supplementary Table 5**)
Genes (25): FBXW7, VHL, TP53, U2AF1, NFE2L2, IDH2, MAP2K4, AKT1, ERBB2, SMAD4, PTEN, KRAS, IDH1, RAC1, FGFR2, CTNNB1, PIK3CG, PIK3CA, EGFR, MAP2K1, PPP2R1A, STK11, NRAS, BRAF, HRAS

Column: NIHMS918089-supplement-ST2.xlsx-Table_S2-Supplementary_Table_2_Gene-specific_NetSig_scores; NIHMS918089-supplement-ST3.xlsx-Table_S3-Supplementary_Table_3_Literature_review_of_NetSig5000_genes
Caption: The pooled set (named NetSig5000, **Supplementary Table 2**)
Genes (62): RRAS2, ERBB3, ARHGAP4, RASGRP2, RIN2, BMX, PGF, ESR1, STAG1, AKT3, PDGFD, SOS1, RASGRP1, EZH2, VAV2, RASA1, TFAP2A, ETV7, PIK3R5, RUNX2, AKT2, FRK, PIK3CD, FER, PIK3R2, TCF12, CEBPB, VEGFC, PIK3R3, CCNE1, AFF2, CDH3, RAP1GDS1, RASGRP3, BLK, PDGFC, STK11, MYO7A, TFDP2, MOS, HGF, TFDP1, PIK3CA, PIK3CB, E2F4, PIK3CG, HDAC1, MDM2, RGL2, CBFA2T2, VAV3, TLR2, RASSF5, PIK3R1, RASGRP4, RGL1, DGKZ, ICMT, PSEN1, VEGFA, RALGDS, PTK6

Column: NIHMS918089-supplement-ST4.xlsx-Table_S4-Supplementary_Table_4_NetSig_candidates_tested_experimentally
Caption: tumorigenic potential, we tested the tumorigenic potential of 23 genes from the NetSig5000 set (**Supplementary Table 4**)
Genes (25): ICMT, RGL1, PDGFD, PIK3R3, TFAP2A, PTK6, DGKZ, AKT2, BLK, PIK3CD, PSEN1, TLR2, RASGRP2, TFDP2, ETV7, MDM2, BMX, PIK3CG, FRK, HGF, MOS, RASGRP1, RASGRP3, VEGFC, FER

Column: NIHMS918089-supplement-ST9.xlsx-Table_S9-Supplementary_Table_9_Mutation_rates_and_patterns_in_patients_with_no_known_driver_mutations
Caption: to potential new cancer pathways (e.g., TFDP2 and MYO7A, Supplementary Note 7, Supplementary Figures **9**)
Genes (63): RASSF5, VAV2, ERBB3, FRK, ICMT, RASGRP3, AFF2, HDAC1, DGKZ, PTK6, SOS1, CBFA2T2, ETV7, PIK3R3, PIK3CB, TLR2, PSEN1, EZH2, PIK3CA, RGL1, BLK, HGF, PIK3CG, VAV3, ARHGAP4, STAG1, RALGDS, TFAP2A, RAP1GDS1, RASA1, RGL2, FNDC3A, RASGRP2, RASGRP4, PIK3R2, RIN2, VEGFA, MDM2, PDGFD, E2F4, VEGFC, TFDP2, CCNE1, RRAS2, AKT3, PGF, MYO7A, PDGFC, CEBPB, PIK3CD, STK11, BMX, RUNX2, AKT2, TFDP1, RASGRP1, PIK3R1, CDH3, PIK3R5, MOS, TCF12, ESR1, FER

Column: NIHMS918089-supplement-ST9.xlsx-Table_S9-Unnamed_2
Caption: to potential new cancer pathways (e.g., TFDP2 and MYO7A, Supplementary Note 7, Supplementary Figures **9**)
Genes (60): PIK3CB, TCF12, ERBB3, PTK6, E2F4, VEGFA, CCNE1, RASGRP4, MYO7A, PIK3CG, ESR1, AKT3, PIK3R1, ICMT, BMX, AKT2, RRAS2, PGF, STAG1, PDGFC, DGKZ, RASGRP1, ETV7, VAV2, TFDP1, RASGRP2, RUNX2, CBFA2T2, TFAP2A, CEBPB, PIK3CA, PDGFD, PSEN1, RASGRP3, BLK, RALGDS, VEGFC, SOS1, PIK3R5, RIN2, FRK, HDAC1, PIK3R3, RGL1, ARHGAP4, FER, TLR2, TFDP2, RAP1GDS1, CDH3, HGF, STK11, VAV3, RASA1, PIK3R2, PIK3CD, MDM2, EZH2, AFF2, MOS

Column: NIHMS918089-supplement-ST6.xlsx-Table_S6-Supplementary_Table_6_80_Random_genes_tested_experimentally
Caption: known driver genes (positive control, Supplementary Table 5) and 79 random genes (random control, **Supplementary Table 6**)
Genes (78): KCNV2, ARHGAP5, CCDC47, CDR2, GRM6, GRID1, HAT1, CHCHD10, GBX2, CA9, EIF2AK1, CARS1, LPL, CNNM2, RIMBP2, SEMA4G, SF3B4, SIL1, MYBL1, DRD4, TTC16, ITGA6, TKTL1, CSNK2A2, CKAP4, ZNF346, TRIM13, GPRIN1, RAB33A, PROK2, LCMT1, ZC2HC1A, LRFN3, FGFRL1, KCNE4, CEP72, STRADA, RNF20, SAE1, FXR2, NSMCE4A, LPAR6, HSPBAP1, HDAC5, DHX36, PEX6, OR4D10, EXD3, ADGRE3, FAM3C, REN, NR1I2, TM4SF5, NTRK1, LONRF1, IGLL5, DAXX, CPA3, RPGR, PPID, SLC33A1, OLFM4, CRY1, RHOT1, FNBP4, FGGY, IGFBP7, BORCS6, RILPL2, ZNF512B, SLC52A2, ZNF92, CMKLR1, CAPN2, MIA2, CATIP, KPNA2, GPR3

Column: NIHMS918089-supplement-ST10.xlsx-Table_S10_Network_Tools-Supplementary_Table_10_Candidate_genes_for_pan_cancer_analysis_from_NetSig_Hotnet_2_and_Muffinn
Caption: between NetSig and other network-based methods, see Supplementary Note 8, Supplementary Figure 11 and **Supplementary Table 10**
Genes (52): RASGRP4, VAV2, RASGRP1, MOS, RALGDS, FRK, TFDP2, ICMT, BLK, AFF2, ARHGAP4, RASSF5, TFAP2A, CDH3, HDAC1, VAV3, FER, ERBB3, CCNE1, BMX, ESR1, RAP1GDS1, RGL2, TCF12, RASGRP3, MDM2, RGL1, RASGRP2, PIK3R2, PIK3R1, PIK3CD, PIK3CA, SOS1, MYO7A, DGKZ, AKT2, PSEN1, PIK3R5, PIK3CG, ETV7, TFDP1, PIK3R3, STK11, EZH2, RUNX2, CEBPB, PTK6, TLR2, RRAS2, E2F4, PIK3CB, RASA1

Column: NIHMS918089-supplement-ST10.xlsx-Table_S10_Network_Tools-Unnamed_1
Caption: between NetSig and other network-based methods, see Supplementary Note 8, Supplementary Figure 11 and **Supplementary Table 10**
Genes (56): KRAS, PTEN, MAP2K4, ACP3, SPOP, CHD4, CTCF, MYD88, CNKSR1, STK11, RB1, ARID3C, AKT1, ARID2, TP53, U2AF1, CDKN1B, SETD2, PIK3CA, ARID1A, CDH1, NFE2L2, B2M, RASA1, NF1, SMAD4, FLT3, CDKN2A, PBRM1, CBLL1, IL18R1, ERBB2, FGFR2, PIK3R1, RUNX1, KMT2C, CD1A, RORC, CREBBP, IL37, MAP3K1, CASP8, EGFR, KDM6A, NRAS, MTOR, KEAP1, ERBB3, ATM, SMARCA4, EP300, SF3B1, HRAS, BRAF, CBFB, NPM1

Column: NIHMS918089-supplement-ST10.xlsx-Table_S10_Network_Tools-Unnamed_2
Caption: between NetSig and other network-based methods, see Supplementary Note 8, Supplementary Figure 11 and **Supplementary Table 10**
Genes (70): TRAF2, EXOC2, CALM2, FYN, PRKACA, EGFR, DLG4, PRPF40A, ZFHX4, MUC16, PRKCA, SYNE1, PIK3R1, RYR3, HSP90AB1, USH2A, LRP2, MAPK1, SMAD4, NRXN1, DLG1, COL4A3, NCK1, EP300, APC, SRC, CSNK2A1, CRK, SMAD1, SMAD2, CSMD1, ACTB, ATXN1, MEGF10, FLG, YWHAG, DISC1, ABL1, CREBBP, PLCG1, EWSR1, CSMD3, GRB2, LGALS1, YWHAZ, MDFI, DMD, PCLO, FTSJ1, CTNNB1, RDX, VHL, FAT4, LRP1B, CALM1, RBL2, SMAD3, TP53, PIK3CA, GLI2, LRP1, TGFBR1, RYR2, UBQLN4, SMAD9, ACTN2, TTN, CALM3, USH1C, FN1
